Paper: PMC8137535
Source: Rummagene, which extracts columns of genes from supplementary tables. Genes are given as human symbols even where the study used another organism, and not in the table's order.

Column: v1.xml-Table_3-Estrogen_Receptor_Positive
Genes (10): KRT14, FGF5, KRT17, FCER2, CD19, COL17A1, SFRP2, CCL19, LTB, CCL21

Column: v1.xml-Table_3-Unnamed_4
Genes (10): CACNA2D3, FCER2, SFRP2, CHRNA1, COL6A6, FGF5, CCL21, COL17A1, CD19, PGC
